Gene lists read by software from the paper's tables and supplementary files (Rummagene). Names were converted to human gene symbols, whatever the organism studied; row order is not kept.

Genes (7): METTL3, DKC1, PUS7, IGF2BP1, YTHDF1, FTO, ALKBH5
Column: 40164_2025_Article_648.nxml-Table_2-target

Paper: PMC11963313
